Source: Rummagene, which extracts columns of genes from supplementary tables. Genes are given as human symbols even where the study used another organism, and not in the table's order.

Genes (5): AQP1, BSG, CASP4, ELANE, MCAT
Column: v1.xml-TABLE_3-Year_of_release; v1.xml-TABLE_3-Trait_mean_1

Paper: PMC12806900
